Paper: PMC11417246
Gene lists read by software from the paper's tables and supplementary files (Rummagene). Names were converted to human gene symbols, whatever the organism studied; row order is not kept.

Column: mmc1.xlsx-TableS1-Ubiquntin_gene_set
Genes (1269): NOP53, TAF10, WWP1, ZMIZ1, TNKS, JADE2, RNF167, TOLLIP, TRIM35, SIMC1, CLSPN, LRRC41, TP53, RASSF5, KLHL15, TMEM129, MARCHF2, UBR4, TAB2, HECTD1, ADRM1, PEX5, OTUB1, TRAF3IP2, RANGAP1, USP17L4, PCNA, MID1, ZNRF4, UBE2G2, TRIM61, ARIH2, TOR1A, FBXO7, LRSAM1, ASB15, HECTD4, TRIM25, HERPUD1, ARRDC1, UBQLN1, SOCS4, USP28, PPARA, FANCA, FYN, RNF103, USP33, UBE2W, FANCE, FBXO27, FBXW4, DCAF17, USP50, MUL1, PSEN1, USP19, ATXN7L3, PCGF5, SIAH1, ZC3HC1, PRKCE, CKS2, ZC4H2, DZIP3, COPS4, UBR5, RNF13, SEL1L, CUEDC1, HERC6, FBXL2, LTN1, KLHL10, TRIP12, KLHDC2, PSMA1, HSPB1, UBE2NL, OTUD3, RNF180, UBA7, LEO1, CDC23, MED30, TRIM51G, PRKCG, RNF169, UBE4A, SOCS6, KLHL41, FBXW5, RNF151, DESI2, SPSB2, CDC20, TRIM31, TRIM27, U2AF2, DERL1, NOSIP, PSMD8, ZSWIM6, UBB, TRIM7, AMFR, MAVS, BRAP, SPSB3, DCAF4L2, GCLC, TRIM64B, SUPT20H, MAGEA2B, ATF4, MARCHF7, TRIP4, PRAMEF9, HDAC7, USP2, BCL11A, ZC3H12A, USP17L7, UBXN2A, WBP1L, RFPL4AL1, MVB12A, GPS2, USP7, PSMB10, SNCA, DCAF1, UBAC1, GPS1, RFPL2, TAF2, RNF11, PSMB5, RNF19A, RPL11, FAM107A, MAGEF1, RNF125, RNF5, PSMB6, USP35, PELI1, KCTD9, TRRAP, SOCS1, TANK, PTEN, ABCB11, PSMD2, USP45, USP12, PHC2, MTHFS, TAF5L, FAM8A1, USP38, ASB7, TRAF7, MAPK9, PEX12, ZNRF2, UBE2E3, MINDY1, HERC2, IVNS1ABP, RNF44, HDAC3, RC3H1, DDRGK1, FBXO25, TOM1L2, RPS15, WASHC1, RAB40C, PLK1, RRAGA, UBE2Z, BAG5, LRR1, DNM1L, TADA3, USP27X, RNF182, TSG101, MARCHF6, TSPYL5, DCAF11, WDTC1, DCAF4L1, PSMB2, KLHL42, DCUN1D1, FBXL3, RNF212B, HGS, ATG5, PAICS, SOCS7, MDM2, PRKDC, EIF3F, CYLD, FBXL7, DCAF12, KLHL24, TRIM55, KCTD2, RNF214, AMN1, DCAF6, RNF144A, MED10, RNF186, DTX2, SDE2, NAE1, FAAP20, TRIM68, TOM1, PSMD5, PRICKLE1, WDR48, PTTG1IP, RNF220, PIAS3, TADA2B, ILRUN, SPRTN, EGR2, UBE2T, PIAS2, GGA3, UCHL1, UBE2L3, FBXO45, HACE1, RNF40, ASB2, OTUD1, USP31, NEURL4, TRIM22, TRIM33, NFX1, TRIM41, PINK1, SIRT7, RNF225, FBXL18, ARK2N, UVSSA, RAD51, PRMT3, MED27, GAN, TOP2A, MED8, CAV1, UBE2V1, RFPL3, ATM, TPP2, CAD, RPL23, GPX1, DCUN1D5, RNF133, CTU2, RNF34, BRCA1, GRB2, TRIM48, UBE2R2, SQSTM1, ARK2C, CCDC22, FBH1, FBXL5, KCTD5, UBE4B, ASB17, FBXW11, BARD1, PSMD4, BIRC2, RNF112, ASB1, RNF113A, PSME4, UBE2G1, MINAR1, PARP10, KLHL2, USP17L5, RNF41, AMBRA1, PSMD12, UBR7, SLF2, NEMF, RING1, TRIM3, BIRC6, TNKS2, DERL2, DDB1, FBXL14, KLHDC10, VPS36, TAF12, HDAC4, PSME1, ASCC2, SKP1, UBE2N, ABRAXAS1, TRIM71, DDB2, ZBED1, NEDD8, FBXO4, AUP1, USP17L17, PCGF3, DCAF7, ZYG11B, FBXL22, ANKRD9, RAD23B, UBXN8, TRAF3, RAB40A, SPATA2, SH3RF2, CHFR, RIPK2, OTULINL, MAGEL2, BCOR, H2BC6, H2BC17, PSMA7, SOCS2, USP47, UBE3B, VPS11, MYSM1, ELOC, COPS6, RAB40B, CDC73, JARID2, APPBP2, RNF138, SHPRH, UBXN7, SH3RF3, UFD1, PSMF1, RLIM, PAN2, PRR7, SASH1, RC3H2, SUMO2, ARRDC3, MARCHF3, MAD2L2, PSMD3, UBE2K, FOXF2, TRIM49D2, TRIM4, MGRN1, TNFAIP1, HECTD3, UBE2D4, FEM1A, DCUN1D4, RNF32, TRAIP, UIMC1, ASB5, ANAPC4, USP14, USP4, ASB3, RANBP10, PARK7, HLTF, DCUN1D2, FBXO30, THEMIS, TRIM59, TRIM28, RNF135, MARCHF4, SPSB4, ATG7, MARCHF8, OTUD7B, H2BC3, SKIC8, HERC3, TRIM2, RNF215, GGA2, UBA6, UBD, ASB16, CENPX, UBE2O, FBXO11, HABP4, SYVN1, CENPS, CDKN1B, RABGEF1, FANCM, USP16, FBXO40, NEURL3, USPL1, PHC1, NSFL1C, PSMC3, UBE2A, ANGPT1, PCGF1, TRPC4AP, HERC4, SIAH2, UHRF1, RPL5, IKBKG, DCAF10, ASNS, UBE2Q1, OTUD5, PRPF8, FBXO44, UBE3D, FAF1, TRIM6, TAF1, CBL, USP36, HSP90AB1, USP17L23, KDM2B, USP34, UBAP1, ANAPC7, CTU1, CAMLG, WAC, OS9, KCTD6, TRIM49B, ASB8, RBCK1, UBE2U, DCAF5, DNAJB2, KDM1A, KEAP1, UBOX5, H2BC1, TNIP1, ANAPC1, UBR1, H2BC7, ATG10, GID8, IRF2BPL, TOM1L1, MYLIP, LIMK1, DNAJA1, NCCRP1, RFFL, RPS7, RNF7, RNF166, ANAPC15, SENP6, RNF150, SKP2, SPHK1, USP44, KBTBD6, ZFAND2B, FBXL19, PSMC4, HSPA1A, USP32, ZRANB1, ARRDC4, BRCA2, FBXO6, SUGT1, TRIM60, FBXL13, BTBD1, USP40, DTX4, CACYBP, BABAM1, FAF2, CBLB, RNF114, UBE2E2, PSMA8, RNF185, TRIM58, PSMD7, SH3RF1, ANAPC13, SLF1, NPM1, HMG20B, ZSWIM8, GLMN, UBXN10, WWTR1, GART, SEPTIN5, PEX14, H2BC13, RMND5B, EIPR1, MEX3C, RNF141, TRIB1, ERCC8, PSMB8, SMC5, RAG1, ANAPC5, SMURF1, MYCBP2, ASB11, RNF212, IFIH1, RNF208, ABRAXAS2, CBX8, MARCHF1, MKRN1, CNOT4, DCAF13, OTUD6B, DMAC2, KIAA1586, UBE2J1, TTC36, USP43, VCP, CRY1, SOBP, ASXL1, ZER1, TRIM73, SENP1, TAB3, UBE2S, PSMD6, TULP4, AREL1, TRIM15, RNF170, ZNRF1, FBXL8, ZBTB16, DESI1, UBE2D2, LONRF3, COPS8, WDR26, KLHL12, TCERG1, DERL3, UBA2, PSMA6, MARCHF5, BABAM2, TGFBR1, PSMA5, KLHL22, RYBP, PER2, TADA1, USP17L13, RFPL4A, UHRF2, RAD18, DCAF8L2, UBE2H, USP17L19, USP42, UBXN2B, ASCC3, RNF216, PSMD1, PEF1, TRIM13, ASB6, PDZRN3, MED11, ZYG11A, EPOP, RNF31, ATXN3L, FBXO21, UBE2L5, USP30, HUWE1, MAD2L1, KLHL8, CHP1, JOSD2, FBXW8, IRF2BP1, KCTD13, UBE2E1, SF3B3, NDFIP1, CTNNB1, PRPF19, USP17L22, NSMCE3, COPS2, PIAS1, ANAPC10, CDC14B, CCNF, MIB1, VHL, TRIM45, SNCAIP, DCAF8L1, INAVA, UBE2L6, GNL3L, H2BC14, RPS2, TNFAIP3, FANCI, KLHDC1, ASB10, CISH, SUMO4, YOD1, PHC3, CUL7, GSK3A, EPAS1, RBX1, STUB1, RNF130, ANAPC2, USP26, STAM2, MASTL, RNF26, ADGRB1, DAXX, ENY2, PRAME, NEURL2, ASB12, CTPS1, SENP8, NEDD4L, THOP1, USP53, TRIB2, ARIH1, UBE2C, DTX3L, PJA1, USP37, UFSP2, EYA1, COP1, RNF43, TRIM5, PSMB1, TRIM17, NBR1, EGR1, DNAAF10, PSMB9, MTHFD1, TRIM77, SMAD7, H2BC11, USP3, UBA52, MVB12B, CDK5RAP3, USP20, PTPN22, FBXO15, MARCHF9, RNF128, GMCL2, UBE2Q2, TRIM56, CDCA3, UBE2V2, PSMA3, FBXO24, LNX1, PRPS2, MID2, N4BP1, TRIML1, GMPS, PPIL2, RNF152, HECTD2, RNF111, WFS1, MTBP, XIAP, DTX1, UBR2, IFI27, DET1, SPOP, DCST1, WDSUB1, UBE2I, CKS1B, YPEL5, UBA1, TAF7, C10orf90, RNF19B, FBXO5, KLHL17, PJA2, RASD2, BMI1, RNF8, SUPT3H, SERBP1, FANCG, SAE1, PSMB7, TRIML2, NOD2, RNF223, PCGF2, RNF38, BLMH, PSMC2, RPS3, CUL2, TAF6, RNF123, PSMA4, TDG, FBXL12, RSPRY1, FBXO43, ISG15, DYRK2, PSMB3, SENP7, PEX10, KLHL3, UBE3A, UBE2M, HSPBP1, RAB40AL, SUMO3, USP9X, RCHY1, TRIM75, BSPRY, USP1, SF3B5, PSMD9, H2BC10, ZMYM2, PSMC1, FEM1C, HIF1A, SMARCAD1, RELA, TRIM34, WWP2, RNF139, NDFIP2, USP17L3, ZSWIM4, FBXO39, LMO7, MAEA, CAND2, USP21, BCL10, TRIM51, LZTR1, TRIM49, CDC26, FAAP100, ENC1, SIRT1, COPS7A, TAF4, CDK5, DCAF8, TRIM38, KBTBD8, CUL9, SOX4, DCAF15, RNF115, RNF4, BFAR, CUEDC2, GTPBP4, CDC42, FBXO31, RNF24, DCAF4, RNF217, UBE3C, FANCB, ASB9, MOCS3, MAP3K1, KLHL18, STAMBP, MED17, USP18, PINX1, CRBN, USP17L24, FBXO10, UBE2F, TRIM62, CDK1, H2BC9, FBXO38, RNF227, RNF121, KLHL40, HECW1, USP39, COPS7B, USP17L1, ANAPC11, KCMF1, FBXO33, SIAH3, OTUD4, BAP1, UBA5, ABTB1, FBXO17, TRAF1, TAF5, ANKIB1, RNF39, USP17L18, TRIM47, GABARAP, TSPAN17, PELP1, PSMA2, USP17L12, KCTD17, USP17L2, H2BC4, UCHL3, TRIM21, TRIM64C, TICAM1, RAD23A, USP17L11, ZSWIM2, FBXL17, RPS27A, MED12, USP29, RNF149, LONRF1, SOCS3, MINDY4, MAGEC2, RNF144B, ARNT, CBLL2, JOSD1, KLHL20, FBXL15, USP22, KCTD11, NSMCE4A, ZNRF3, NSMCE1, TSC1, UEVLD, OTUB2, CAPN3, URM1, ZNF738, UBAP1L, AXIN1, OGT, CBLL1, LNX2, STAMBPL1, FBXO48, TTC3, MEFV, DDA1, CBX2, CUL1, CBFB, SUPT7L, HERC1, CBX7, HSPA1B, COPS9, USP25, KLHDC3, SART3, TRIM9, RNF175, CDC20B, DTL, SHARPIN, MARCHF11, HLA-A, RUSC1, LAT, RWDD3, DCUN1D3, TRIM43, PSME2, PELI2, PAXIP1, USP54, TRAF6, NXN, TRIM37, ZUP1, MTA1, PELI3, ZNF451, RPL37, RNF213, KCTD21, FBXO3, ATXN3, FBXO22, GCLM, RHOBTB2, ZNF598, RACK1, TRIM24, UFC1, KLHL21, TRIM40, MKRN2, CBLC, RHBDD2, HINT1, CUL4A, TRIB3, FEM1B, RNF20, TSPO, USP8, NEDD4, USP6, RAG2, TRIM50, UFM1, COPS3, USP17L20, TBC1D7, SHMT2, MARCHF10, RNF6, SEPTIN4, WSB2, ANKRD39, PHF23, DCAF16, BUB1B, PEX2, OTUD6A, NEURL1B, GRAP, UBL4A, CAND1, FBXL6, FBXL20, SMAD3, CDC16, KLHL7, BTRC, E4F1, PEX13, PSMC5, RFPL1, TRIM36, TRIM11, BIRC7, PPIA, RNF10, HSPA5, MED7, TRIM49C, ASB14, ARRB1, ATG4A, SVBP, FBXL4, TAF6L, TMEM183A, PLCG1, TRIM63, NFATC2IP, KLHL9, FSCB, MALT1, GSS, ITCH, UBE2J2, USP17L10, RNF145, SPSB1, MINDY2, SMURF2, RNF2, VCPIP1, RNF122, HSP90AA1, CUL3, ANAPC16, TRIM39, UBXN11, RNF126, USP10, KLHL25, RANBP2, FBXO9, ARRB2, HMG20A, LAPTM5, MAGEA2, USP48, UFL1, CDC27, FANCF, DDI2, FOXL2, NFE2L2, CUL4B, NHLRC4, KLHL13, MKRN3, SPOPL, KBTBD7, LRRK2, NEUROD2, PSMD10, USP24, EID3, N4BP2, RNF181, PDCD6, TRIM72, SUZ12, UBA3, HDAC6, NMI, PPP1R11, PRAMEF6, TRIM54, RNF168, USP17L21, TRPM4, TRIM23, MED31, TRIM14, OTUD7A, PML, UBXN1, DTX3, USP49, ATG4B, FANCC, PSMB4, CBX4, TRAF2, AMER1, PAF1, ALG13, MARK4, NPLOC4, AIMP2, H2BC15, RNF146, DAW1, BUB3, MINDY3, NHLRC1, OBI1, RANBP9, GCNA, VPS28, UBQLN3, SIRT2, CDC34, RNF14, KCTD10, USP13, AIRE, UBR3, RNF187, RTF1, BRCC3, TRAF5, VPS18, KLHL36, UBE2D1, PCNP, COMMD1, FBXW2, TRIM64, USP17L15, PSMD13, NEURL1, PRKN, STX1A, TESPA1, NUB1, COPS5, USP46, RNF25, SMC6, FKBP1A, UBE2QL1, USP5, HDAC8, UBC, AKTIP, PSMD11, TRIM44, SOCS5, UBE2D3, NSMCE2, RNF183, MIB2, TRIM52, TAF9, PSMC6, USP17L8, FANCL, H2BC8, PIN1, OTULIN, SGF29, PCCB, MINDY4B, STAM, FBXO8, CTR9, CASP8AP2, LONRF2, ASB13, RAE1, ASB18, GPR37, CXCR4, SUMO1, SERGEF, DCAF12L2, PCGF6, MED24, HECW2, CCNB1IP1, NPEPPS, RNFT2, FBXO2, MSL2, FBXL16, ZSWIM5, NUP62, RMND5A, FZR1, H2BC5, KBTBD13, BIRC3, SPRY2, ABL1, RNF157, ATXN7, IDE, ARMC8, SENP3, EIF3H, RFWD3, NHLRC3, HERC5, DDX3X, GGA1, TRIM69, TRIM74, ATG3, PIAS4, SENP5, USP15, GATB, ZFP91, PLAA, SENP2, TP53INP2, TRIM32, H2BC12, FBXO28, UNKL, GID4, RBBP6, MKLN1, UBE2B, USP51, TRIM8, LNPEP, G2E3, FBXO32, BCL2, DCAF12L1, FBXW7, TRIM43B, GNL3, RNFT1, KAT2A, FBXO42, WSB1, ASB4, BAG2, USP11, USP9Y, TRIM49D1, SELENOS, RPS20, UCHL5, RNF148, TRIM26, CUL5, TOPORS, ELOB, PSMD14, AKT1, TRIM10

Column: mmc8.xlsx-TableS8-TableS8; mmc9.xlsx-TableS9-TableS9
Genes (376): USP32, TADA1, HIF1A, PSMA2, UVSSA, KLHDC2, NAE1, FEM1B, OTUD3, TRRAP, PIAS4, NEDD8, AUP1, UBE2K, UBR7, GSS, UBE2D2, UBE4A, ASB14, TRIM15, SPRY2, COMMD1, PEX12, CDC26, RPL23, TMEM129, TRIM56, BUB1B, USP11, RNF144A, KBTBD6, CRBN, UBA3, HINT1, RNF212B, COPS5, FBXO15, MEX3C, PSMB1, HLTF, HECW1, OTUD6B, RPS7, BMI1, WBP1L, UHRF1, NUB1, RNF167, SART3, TCERG1, FBXO9, GTPBP4, COPS7B, RNF20, CTPS1, CTR9, USPL1, COPS3, RNF122, NEUROD2, RCHY1, TGFBR1, ANAPC16, USP8, AREL1, RANGAP1, CBX2, USP7, USP30, RTF1, SF3B3, DTX3L, USP10, KLHL15, FANCG, RBCK1, UBE2N, HSPA5, PRPS2, CCNB1IP1, RNF181, UBE2D1, RLIM, USP1, FBXL18, FBXO5, USP14, LIMK1, UHRF2, CHP1, HSP90AB1, CUL3, ZNF451, PSMB7, SPSB4, USP19, PSMB4, FBXW11, BIRC2, GID8, GNL3, RNF44, MVB12A, FANCL, CRY1, PRMT3, TRIM39, NOSIP, PTTG1IP, RPL37, MED30, SIAH1, SPRTN, AKT1, BTBD1, USP43, ASB2, DCAF4L2, DTL, FBXO7, PSMC4, RNF135, USP53, SF3B5, RFPL3, DERL1, UFSP2, CBX7, FBXO40, PSMB5, RNFT1, PSMD13, STUB1, SMURF2, KCTD10, RNF19A, ANAPC4, SOCS5, UBE2G1, RNF111, UCHL3, PAXIP1, FANCA, SKP1, RNF11, DNAJA1, PSMA7, PJA1, TRIM44, TDG, RPS3, RPS20, ZNF738, MED31, ENC1, KLHL2, CAMLG, PIN1, RAD23B, KLHL12, PSMD4, RAG1, RNF138, PELI1, USP3, UBAC1, SKIC8, C10orf90, PSME4, MTA1, SUMO1, RANBP10, LRRK2, PER2, PSEN1, CKS2, TSG101, RNF169, RNF114, UBE2L6, UBE2Q2, NPM1, DERL3, PSMC5, GPX1, DCAF13, FBXO33, KCTD13, YPEL5, PSMD14, TAF7, PSMD7, UBE2D3, TSPO, PRPF19, PCCB, PPIA, RNF34, PSMA4, RNF7, GCLM, HERC2, ANAPC13, RNF139, PSMB6, RBX1, PSMB8, UBE2A, PEX13, ANAPC11, LONRF3, UBE2E2, DCAF12L1, ASB6, USP36, LONRF2, ATG4B, SIRT1, UBXN11, EIF3F, FOXF2, KLHL42, TOM1L1, IDE, SERBP1, CUL4A, WDSUB1, PSMD6, ATG3, RPL11, SHPRH, VPS28, TRIM41, BABAM1, PSMB2, SPSB2, RNF103, PSMD1, DDRGK1, GPR37, RELA, IRF2BPL, DNAJB2, TRIM28, RNF182, MOCS3, HACE1, ADRM1, LNX2, GPS1, EIF3H, BARD1, RWDD3, FAM8A1, ZER1, RNF187, LEO1, N4BP2, CACYBP, UBXN8, GMPS, UCHL1, TRIM23, PSMD12, PCNA, ZSWIM2, UBC, UBE2B, ZNRF3, TRIM59, ASB12, UBE2F, ARRDC4, CKS1B, BUB3, CBLL1, PSMC6, RPL5, IVNS1ABP, DET1, MYLIP, MID2, RNF145, SUMO3, NDFIP1, UBE2E3, UBL4A, PAICS, PSMB3, SKP2, UBA2, SMAD7, ABL1, CBX8, BRCC3, KCTD6, CDC20, MAGEF1, PJA2, PPIL2, HSPA1A, HSP90AA1, SUMO4, STX1A, RNF4, COPS2, TNKS2, PSMD8, PSMA5, NXN, DAW1, UBA52, SNCAIP, UBR1, PSMD2, DDB1, PDZRN3, BIRC6, TRIM11, VPS11, KLHL21, RRAGA, SDE2, SH3RF2, TRIM24, RNF40, DCAF12, KLHL41, PRPF8, ZMIZ1, HSPB1, WSB2, UBXN1, FBXO21, RPS2, KLHL7, PSMC1, UBE2E1, MKRN1, CDKN1B, USP38, FBXO8, FYN, UBE2M, DCST1, RNF6, GABARAP, UBE2T, PARK7, ASCC3, AIMP2, KEAP1, PSMA1, PAF1, KBTBD7, ZBED1, KLHDC3, RNF38, UBE2C, CBFB, ARRDC3, NOD2, KCTD9, EGR1, PINX1, USP4, RNF157, UFC1, FBXL2, TOP2A, LAT, NMI, RPS15, SOCS6, MSL2, RNF148

Column: mmc12.xlsx-TableS12-TableS12
Genes (1211): F10, CDC7, FAM186A, ACSS1, ODAD4, IYD, TAGLN3, CYP2C19, POU5F1B, KIF13A, NNAT, ODAD2, ZG16, TF, TMEM74, GNB3, WFDC11, FBXO24, EPS8L3, LCN2, LCP1, PAX3, GNRH2, CPN2, TTC9, CPT1C, SERPINB1, DEPDC1, DCD, TNFSF10, IL2RG, ANO3, RERGL, DAO, SPATA31E1, CAMKV, MGAT4C, GAD2, KIAA1671, CAMP, OPN1SW, HSD17B6, GSG1, SLC18A1, TH, CXCL17, BOLL, PPP1R1B, CNPY1, ANLN, PLCB2, ACP4, ACOT11, CDC25C, SPATA31D1, PKLR, SPC24, APOA5, HSPB3, FUT2, UBE2C, TRPV5, HTR1D, UPK1A, RBPJL, CMTM2, MYLK4, AIM2, PFKFB3, BTBD9, KLK10, DAW1, TENM1, MEOX2, C1orf116, CWH43, TAPBP, GHRHR, NUDT3, STOML3, APOL1, KCNE1, MYO1H, ZDHHC19, FCAMR, ZP2, DDR1, MLLT11, UPK2, GUCA1A, ORM1, ADAMTS3, MEIS3, PNLIPRP1, MPP2, EXD1, HHIPL2, CDCP1, TBL1X, FRMD1, KCNJ3, PACS1, AKAP19, DKK4, TBX15, KRT73, DLX1, NTN4, PIK3IP1, MYLIP, RNF125, LCNL1, RIPK3, CFAP107, HGFAC, SYCP1, CYP11B1, PRSS22, LHX4, ESX1, LNX1, KRT27, BRINP1, CEACAM1, TMEM239, FSCB, TREML4, PRSS37, IZUMO1, KRT75, TEX101, FNDC7, MUSK, TMEM169, HTR1A, RAX, KLK2, IL5, WFDC5, B3GALT1, CHRNB2, ANKRD40CL, PRRT2, CCND1, ZFAND3, SYNGR4, GRID2, AK5, TUBA1A, CATSPERD, TRIM55, ADAM21, CACNG7, VGLL1, IL3, MYO7B, ASTN1, RBFOX3, PLCD4, CDKN3, DPYSL5, PPY, CLEC12B, PSG9, ACADL, SPSB4, ERICH4, CIDEA, SLC5A11, CLEC4C, SLC7A13, TMEFF2, CAPN13, DPT, CXCR1, DRD5, VNN2, MAP1LC3C, OTX2, CENPK, DTYMK, DSEL, IZUMO2, SLC35F4, NKAIN3, RASSF8, SLC15A2, GLIS1, APOL6, PRDM9, SLC30A3, TRIM38, CDO1, RGR, KRT76, GJA8, DIO3, RGS8, SLC30A10, HAS2, L1TD1, IGFL2, CLGN, CYP2A6, MIP, ACTL7B, PNCK, NPHS1, C1QTNF9, TTLL2, CKS2, DDX4, NGB, KCNH1, SPATA31G1, TRIM17, SLC7A10, COL23A1, ESCO2, ABHD17C, NOL3, SERPINA1, CTXN3, NEUROD4, MYH1, CD82, CLEC4G, TEKTL1, PTPRN, NOL4, EMILIN3, GREM2, MUC20, TRIML2, ATP13A4, FOXE3, NELL1, CTXND1, CHRNA2, SNTG2, CYP11B2, CFHR5, EFNB3, ART1, TAFA1, PCP4, KLHL1, TMEM45A, WFDC1, MGAT3, AADACL2, ABCA12, CLVS2, SLC5A10, TMPRSS4, PITX1, HTR3C, AMDHD1, IL36RN, BATF2, CES4A, NEK2, TMC5, HPSE2, LCN15, DHH, BPIFC, WIF1, TMEM178B, CLCN1, BHLHE41, ERCC6L, PRR30, CAMK2A, KNCN, SUSD4, SOAT2, MAB21L1, LIN28B, RNF150, PBK, NLRP11, FOXL1, LGI4, CASP14, GABRB1, OR5V1, RTBDN, TFAP2B, GML, MDGA2, GJD2, ZPLD1, RIPOR2, SOX1, ACE2, ELFN2, KIF20A, AMBP, OR11A1, KIF15, MYBL2, MEIG1, TMEM207, GUCY1B1, TPO, MYLK2, SPATA45, MYOG, CDCA3, CDH12, GAP43, PSKH2, SLC47A2, GUCY2C, BTN3A3, FRMPD2, AICDA, MAD2L1, COX7B2, TAFA4, DHRS2, ATP1A4, ASIC4, TNR, TRIM63, FLRT1, CDH2, BCAN, RUMY1, NUSAP1, PTCHD1, MND1, BPIFB1, CLEC18A, OR7A5, SLC4A1, MYH8, CDK1, CABP5, GNAT1, KCNA4, DPF1, ANKRD30A, SCN3A, F13B, HAO1, PGLYRP2, COCH, HMX2, GALNT17, CCDC83, H2BC13, SMYD1, PIMREG, DNAJB7, TMC2, INSM1, KRT74, VSTM2A, ANO2, ZDHHC22, MMP13, NLRP9, INSRR, TREH, KRT20, ANKS4B, MUC2, TRIM54, TRPC1, MELK, SAMD9L, FGF6, MORN5, FKBP6, GPR61, PNLIP, NDNF, SOHLH1, KCNA5, CHRM5, DAND5, DLK2, SLC6A15, PDE10A, BUB1, GCK, SYNPR, PAX7, MAGEE2, KRABD1, FRMD7, PAPPA2, TNFSF11, SRARP, PLLP, DMP1, AMER2, SLC6A4, ITPR3, HHLA1, GCNT2, GREP1, BPIFB6, PSG11, DEPDC1B, GIP, FAM184B, DRD4, SLITRK1, XKR7, TMEM63A, SERPINB13, IL2RB, PMCH, IL31RA, DHDH, SMOC1, OSBPL3, ASPM, GCG, KIF14, NPY2R, PAX4, ARL5C, KRT40, ALDH1A2, FGB, CHRNA5, AWAT1, LIN28A, GALNT5, C4A, MYADML2, LDHD, SMIM24, PSRC1, C5orf47, BTNL3, GPR153, PCOLCE2, TRAPPC3L, SPC25, TAT, SULT2A1, MYOM2, VASH2, TRIM26, CA4, CPNE6, GBX2, ST6GALNAC3, COL20A1, MAB21L2, ERICH6, GABRA2, TCL1B, SPRY3, ZMAT4, SHISA6, CES2, SLC28A3, ABCB5, NUDT7, HDGFL1, CRP, GABRG2, CCN6, NLRP14, GPX5, PLIN5, POU4F1, ABCC8, HRC, LMOD3, IVL, NSG2, DPPA4, CRHR1, PIANP, MRAP, KCNH8, HJURP, CCDC150, CCDC172, CELF3, ALOX15, PLK1, MUC13, FBXO43, GALNTL5, CIB4, CYP2C9, SLIT1, TNFRSF19, PURG, SLC10A2, SMTNL2, ACTC1, TROAP, CYP4F11, GK3, NMBR, TRIM7, ATP6V1B1, GPR18, BMP10, SIGLEC6, CALML3, DLX4, TAP2, GRM3, BTN3A1, NKG7, CIMIP2C, NEIL3, KRT9, CLCA1, AMH, C2, IFIT2, CRIP3, NRXN1, RLN3, ACTL6B, HHIP, CSF1, DBH, KLHL21, OPLAH, PLCB4, PAX6, SPATA4, HEPACAM2, TNFRSF14, GARIN3, SLC34A3, BEX1, LZTS3, FERD3L, KCTD16, APOA2, RBM46, TEX15, HOXC10, DDX60L, SERINC2, RIT2, FLG2, NTN1, ZSCAN10, CPLX2, CACNA1S, PIGZ, MAPK13, POU2AF2, C11orf87, GABRB2, PRND, ALDH5A1, CCDC158, CKAP2L, GP2, TENM3, FOXF2, SORCS3, TTC22, BACE2, ABCA3, DMRT3, CRYGB, C5, CGA, TXNDC2, VWA5A, KIT, PTPRD, MYF6, SOSTDC1, PTGS2, SLC6A7, TLL2, TPCN1, ZIC5, LPA, ST6GAL2, HOXA4, MEGF10, LRRC7, AVPR1B, HOXA11, EYA4, RCVRN, OIP5, HNRNPCL1, CRYBA2, PIEZO1, UBE2QL1, GLOD5, PAX9, CASQ1, SIX3, DNAJB5, GALNT4, NIPA1, UBE2S, OR12D3, ACSM2B, CEACAM8, SLC26A8, ERBB3, BTN2A2, CPA2, CACNA2D1, STMN4, TNFRSF18, CPA1, CFAP276, NAALADL2, RAI2, RAD51AP1, FOXB1, SNX20, SORL1, GPR82, NCAPG, C8B, RDH16, SPEM2, TOP2A, SLC7A3, IGSF21, HES7, PPL, TNNI3, SOX18, PRPS1L1, HTR4, BIRC5, PPM1E, STING1, SRMS, SULT1E1, NANOG, ZNF804B, EMX1, CCDC38, KLK3, KLF17, RTP5, LMOD2, GCKR, RHBDL3, FAM228A, CTSF, CYP19A1, ARPP21, TMEM88, GPD1, TMEM140, SERPINB10, TRIM67, CABP2, CHST8, CLEC1B, DNAJC5G, KIF2C, ADCY2, GABRA4, BPI, SH3GL2, CITED4, KRT3, XIRP2, BPIFA1, SPDEF, NTF3, CTSG, MS4A6E, FOXN4, FBN2, C10orf67, HIVEP1, ADAMTS19, ULBP1, BRSK1, CHRNB3, RFPL2, NOD2, SP7, CUX2, NPY5R, ALOX12B, PHACTR3, NTRK1, ADAD1, ITPRID1, SLC46A3, CA12, CIP2A, PROC, TACR1, IL11, ZBTB18, C22orf31, DMRT2, BRPF3, MUC16, SGCA, PSG2, CLCNKB, EN1, SLC15A3, P2RY6, USP29, ST8SIA2, RTP4, SCN4A, CEBPE, CCR9, UNC5C, GRID1, LMX1A, PPP1R3A, HMX1, RALYL, MFAP2, CRISP3, PLG, ARHGAP26, NPTXR, TSPAN16, H2BC21, OSR2, RIPOR3, ANKRD18B, SHANK2, FAM221B, NNMT, LRTM3, CLRN1, MCUR1, SMTNL1, ALDH3B1, ASGR2, DDI1, SLC4A9, DSG3, CSMD3, KCNC2, TUBA4B, SLC2A14, GRIK1, CNGA3, GRIN1, BCL9L, INSR, PTH1R, LCN10, KIF25, ABCG1, ZCCHC12, XAF1, CRX, SSTR5, NLRP4, MAOB, RIPPLY1, CYLC2, BRDT, TMEM253, TJP3, GALR2, SLC22A6, SLC5A9, RNF112, CPB1, HOXC11, TMEM190, TRANK1, WWC1, PADI2, ZNF704, EPB42, GPRC5C, NLRP7, PIGR, BEST2, RPTN, CHRNA1, CLCA2, PADI1, CALCB, CALCR, ADH4, GFOD1, MYH13, MOCS1, POU3F2, GABRE, GFI1B, KCNG3, AHSG, CX3CL1, ADCY9, OVOL3, TMEM179, PTPRZ1, HAPLN2, RETNLB, IMPG1, RNF39, TMEM270, PLEKHG7, MLANA, NMU, MYL3, RAB3C, IL5RA, ENDOD1, LHX8, OTX1, NFATC2, NUPR1, HTN3, GBX1, PRLHR, TFF1, ETV7, EPB41L1, ATP4A, TSACC, KCNN1, ZNF597, KCNC1, CHRDL2, SLC4A8, FSCN3, HCRTR2, IGF2BP3, FGL1, SV2B, CIITA, IRX4, CNNM1, PRDM14, MUC17, NEUROD1, CIB3, FOLR1, B3GNT6, NQO2, SH3RF2, HFM1, LCN8, PERM1, ADAMTS6, AGTR1, GMPR, GARIN4, GPR39, CDH7, MUC12, SLC16A5, FRK, LRTM2, CALCA, UMODL1, AGXT, IHH, SHOX2, SIM1, NIBAN1, OPALIN, LGALS13, ART5, NREP, APOL3, KIF4A, SLC6A17, GPR88, HEMGN, POU2F3, EVPLL, GPX3, TTC29, EFCAB12, SLC9A3, RAD21L1, ADRA1A, LRG1, MCM10, GALNTL6, BTN3A2, TAC1, FXYD1, IGFBP1, KIF18A, FRMD5, PACSIN1, HSPB8, ACTA1, ASPA, RNF212B, SAMD11, DAPP1, SYT5, C2CD4B, MBL2, CENPA, VRTN, TEX35, CCNB1, UGT2B4, ILRUN, SBSN, HSD3B1, C20orf144, SEMG1, CYP3A5, MAEL, RNF175, XKR4, PAPOLB, GPR63, TACR3, FGD5, CD74, HOXD12, PLK5, CYLD, GSTA1, NWD2, JADE2, FUT6, TUBA3C, SLC6A5, GLP2R, C8orf88, TMEM238L, MPPED1, KRT1, FREM2, UBE2T, LHX5, APOA1, VGF, TAP1, HR, SCG5, CBX7, GGH, MOGAT3, PLAG1, C10orf90, TLCD3B, NLGN1, BLTP3A, IL37, ACTN2, CDC6, GYS2, SEC14L3, GRM2, CPN1, MSX2, SUCNR1, ROPN1B, LUZP2, OTP, KCNH3, H2BC1, DMRTC2, OR1G1, PITX2, PENK, ESR1, BRSK2, GSTM5, HAS1, TRIM9, COL19A1, SACK1D, PTPRU, DLGAP5, SFTPA1, TUBB1, FRMPD4, SCN1A, VNN1, CACNA1E, GPR15, AGXT2, CALHM1, ISL2, MACROD1, NT5C1A, KRT24, LTF, GALNT13, PROM2, RXFP3, ALX1, GFRA3, SLC22A24, MYO5B, DRP2, TMIE, PCDH11X, FRMPD3, EPX, GAS6, MSX1, YPEL3, DSP, PLAAT2, MARK1, SLC17A6, CNTNAP5, RDH8, WNT9B, HS6ST3, TAS2R4, CPNE2, KERA, SLC17A7, HNF4A, PRKAG3, APOB, GPR50, HAND1, ERP27, SMIM31, TPRG1, HMMR, SPATA22, ASXL3, EPCIP, WNT2, SPDYE2, ZNF385B, GSG1L, PSD2, SERPINE2, TMEM59L, FXYD7, TMEM121B, SLC6A19, CFB, FOXD1, RLN2, KLK15, KCNK12, PF4, INHBE, CSMD1, PLA2G4D, NAT16, TEX14, BUB1B, FSD1, CFAP97D1, PRTFDC1, ATP11A, STARD6, IL11RA, PTGDS, KCNA1, TPH2, NBPF4, ATP13A5, TMEM145, FCRL2, TXNDC8, ZIC4, SIX2, ALS2CL, CSF3, BMPER, TRPC5, DSG4, PLAAT4, SV2A, STEAP3, TUBB4A, MAP3K19, MAGEA3, FCGR2C, ARHGEF25, CCK, AQP10, PAX1, TMSB15A, P2RX5, GASK1A, MBP, ATCAY, TRHR, CA8, SV2C, S1PR3, MBOAT1, SPACA3, B3GNT3, MEIS2, LAMB3, AIF1L, TLR5, LDHAL6A, GBP2, KCNK17, C1QTNF2, CDK15, MALL, AHNAK, GRK1, CCNA2, SSPN, ASGR1, GRIA4, LMX1B, SLC7A14, FMN2, REEP2, SHBG, HOXD13, AURKB, BRINP2, NT5DC4, ANHX, ITGB4, RPE65, AQP7, C14orf180, IGSF11, TRIM46, CRYM, IL15RA, CDK5R2, ZNF185, MBD3L1, TNFSF13B, NCF1, DPP10, TEX29, CDC20, CDCA2, SLC22A8, ADH1A, NUF2, LRRTM4, IGF1R, NCAN, NHLH1, MS4A3, TMEM213, MME, GRIP1, KIAA0513, RNF213, SIGLECL1, SPINK1, FOXP2, DDN, CA10, CALR3, KCNB2, KCNQ4, RNASE11, TTLL6, TNFRSF1B, PDE6C, TM6SF2, KCNQ1, HOXC13, CACNA1G, IL22, BEST3, INPP5D, KLRC3, PIK3C2G, MFSD2A, PRPH, RHO, TACC1, RADIL, PDZK1IP1, CHST6, PRR32, FABP5, RTP1, NIBAN3, SLC5A7, ACSBG2, MANEAL, SPMIP5, ASZ1, KRT35, LIM2, NEFM, TERT, SOX11, PRL, CAMK2B, GNG13, GPC6, CHRNA4, TGM6, DEPP1, PLA2G3
